Paper: PMC9086565
Gene lists read by software from the paper's tables and supplementary files (Rummagene). Names were converted to human gene symbols, whatever the organism studied; row order is not kept.

Column: RA-008-C8RA04809F-s002.xlsx-Table_S2_CTRL-VS-FJOA_DiffExpTr-GeneName
Genes (23): OPRM1, SLBP, ACAD8, BEST3, LRMDA, CPB1, LPO, CENPK, MKKS, VRK1, ATP1B3, SUPT3H, KLF9, DEF6, LINGO3, SLC5A4, IL36R, BCAR3, LSAMP, PFDN1, LYPD8, PZP, LBH

Column: RA-008-C8RA04809F-s002.xlsx-Sheet1-GeneName
Genes (8): KLF9, SUPT3H, IL36R, CPB1, BCAR3, ATP1B3, LBH, MKKS
